Paper: PMC6940989
Source: Rummagene, which extracts columns of genes from supplementary tables. Genes are given as human symbols even where the study used another organism, and not in the table's order.

Column: animals-09-01013.nxml--String_Name
Caption: Figure 5. All differentially expressed proteins commonly shared among comparisons followed the same trend (**Table 3**)  Differentially expressed proteins in severe negative energy balance and low negative energy balanceSMARCAD1PLD2ACAA2EEPD1WDFY1ENO1ANXA1ANXA2ACTR10String NameCCDC71PNPEEF1DG3PDHRNF114DDAH1SDHCGTF2F2APOA1HSPB1
Genes (18): ACAA2 ACTR10 ANXA1 ANXA2 APOA1 CCDC71 DDAH1 EEF1D EEPD1 ENO1 GTF2F2 HSPB1 PLD2 PNP RNF114 SDHC SMARCAD1 WDFY1
